Paper: PMC10806268 (part 35 of 167)
Source: Rummagene, which extracts columns of genes from supplementary tables. Genes are given as human symbols even where the study used another organism, and not in the table's order.

Column: mmc5.xlsx-h_all_v2022_1_Hs_symbols-Unnamed_106
Genes (1712): A3GALT2, AARS1, ABCA2, ABCB1, ABCB11, ABCB4, ABCB9, ABCC8, ABCD1, ABCD4, ABCE1, ABHD10, ABHD12, ABI3, ABL1, ABLIM1, ACE, ACER3, ACOX2, ACSBG1, ACSF2, ACSL1, ACSM5, ACTA1, ACTL6A, ACTL7B, ACTN3, ACTN4, ACTR3, ACVR1, ACVRL1, ADAD2, ADAM9, ADAMTS13, ADAMTS2, ADCY1, ADCY8, ADCY9, ADCYAP1R1, ADD3, ADGRE2, ADH4, ADIPOR1, ADIRF, ADM, ADRA1A, ADRA2A, ADRB2, ADTRP, AFP, AGER, AGO3, AGO4, AGTPBP1, AGTR1, AGTR2, AGXT2, AHCYL1, AIM2, AKAIN1, AKAP8L, AKR1B10, AKR1C1, AKT1, AKT2, ALDH2, ALDH6A1, ALDOC, ALG11, ALOX5, ANAPC10, ANAPC11, ANAPC5, ANGPT1, ANGPTL3, ANK2, ANKRD1, ANO10, ANP32E, AP1G1, AP2M1, AP3B1, AP3M2, AP4E1, AP4S1, APC, APEX1, APH1A, APLN, APMAP, APOA4, APOC2, APOE, APP, APPL1, AQP1, AQP7, ARC, AREG, ARF1, ARFGAP1, ARG1, ARHGAP28, ARHGEF10, ARHGEF16, ARHGEF4, ARHGEF7, ARHGEF9, ARID5A, ARL2, ARMC12, ARPC2, ARRB1, ARRB2, ASAH1, ASB10, ASCL1, ASPN, ASPNAT, ASZ1, ATF2, ATG12, ATG14, ATG16L2, ATM, ATN1, ATP10A, ATP1A1, ATP1A3, ATP1B1, ATP1B2, ATP2A2, ATP5F1A, ATP5F1D, ATP5MJ, ATP5PO, ATP6V1A, ATP7A, AURKA, AVPR1A, AVPR1B, AZIN2, AZU1, B2M, B3GAT1, B3GNT4, B3GNT6, B3GNT7, B4GALNT2, B4GALT6, BAG2, BAG3, BAG4, BAIAP2L1, BARD1, BARHL1, BATF2, BAX, BCL2, BCR, BEST1, BID, BIN1, BIN2, BIRC2, BLM, BLNK, BLOC1S3, BMP4, BMP6, BMP8A, BMPR1A, BNIP3, BOD1L1, BORCS7, BPIFA1, BRCC3, BST2, BTNL3, BUB1B, BUB3, BYSL, C16orf89, C1QB, C7, CA5B, CACNA1C, CACNA1G, CACNA1H, CACNB4, CADM1, CADPS2, CALCR, CALM1, CALM2, CALM3, CAMK4, CAMKMT, CAMSAP1, CAPN2, CAPN7, CAPRIN1, CARM1, CARMIL2, CARTPT, CASK, CASP6, CASQ1, CASR, CASTOR1, CATSPERZ, CAV1, CAV2, CAVIN1, CBFB, CBLB, CBX5, CCDC125, CCDC186, CCL19, CCL27, CCL5, CCL7, CCNA1, CCNB3, CCND1, CCNE1, CCNE2, CCR7, CCRL2, CD14, CD1B, CD200, CD200R1, CD226, CD34, CD36, CD3G, CD46, CD59, CD70, CDC20, CDC23, CDC25A, CDC26, CDC37, CDC42EP4, CDCA2, CDH19, CDH5, CDK1, CDK10, CDK16, CDKN1A, CDY2B, CELF2, CELF4, CELSR1, CEMIP2, CEP135, CEP85, CEP89, CFAP126, CFAP20, CFAP251, CHAT, CHCHD1, CHCHD3, CHD1L, CHD4, CHD9, CHEK2, CHI3L2, CHMP1A, CHMP1B, CHMP2A, CHRD, CHRM1, CHRM5, CHRNA1, CHRNA10, CHRNA2, CHRNA6, CHRNA7, CHST13, CHTF18, CHUK, CIMAP3, CISH, CKAP4, CLASP2, CLCC1, CLCN7, CLDN11, CLDN20, CLDN25, CLDN3, CLDN7, CLEC14A, CLEC7A, CLIC5, CLIP3, CLN3, CLOCK, CLPTM1, CLSPN, CLTB, CMA1, CMTR2, CNGB1, CNOT7, CNR1, CNTFR, CNTN1, COASY, COBL, COCH, COG1, COL11A1, COL15A1, COL1A1, COL1A2, COL22A1, COL24A1, COL4A1, COL4A3, COPS5, CORO1A, CORO1C, COX11, COX15, COX4I2, COX7A1, COX7B, CP, CPAMD8, CPAP, CPB2, CPNE5, CPT1A, CR1, CRB2, CREB3L2, CRHR1, CRIP2, CRK, CRKL, CRTC2, CRX, CRY2, CSF1, CSF2, CSH1, CSH2, CSHL1, CSK, CSNK1D, CSNK2A2, CSRP3, CST11, CST4, CTDSPL2, CTSS, CTSW, CUL4B, CUL9, CUX1, CWH43, CX3CL1, CX3CR1, CXCL10, CXCL12, CXCL3, CXCL8, CXCL9, CYB5R4, CYP1A1, CYP1B1, CYP2E1, CYP2R1, CYP3A4, CYRIB, DAAM1, DAB2IP, DAG1, DAGLB, DAND5, DAO, DAPK2, DAZAP1, DCAF8L1, DCHS1, DCTN1, DDI2, DDN, DDO, DDX5, DERL3, DHFR2, DHX36, DIABLO, DIAPH1, DIO2, DIS3L2, DKK1, DKK3, DLG1, DLG4, DLGAP3, DLGAP5, DLL1, DMD, DNAH17, DNAH3, DNAH8, DNAJC19, DNAJC3, DNASE2, DNM2, DOCK1, DOCK10, DOCK3, DOP1B, DPPA3, DPY19L2, DPYSL2, DPYSL4, DRD2, DRD3, DRG1, DSC2, DSC3, DSCAM, DSCC1, DSG2, DSP, DSTN, DTNA, DUSP22, DUT, DVL1, DYNC1H1, DYNLT2B, DZIP1, E4F1, ECE1, ECEL1, EDA, EDAR, EDEM2, EDN1, EDN3, EDNRA, EDNRB, EFNA5, EFNB1, EFNB2, EGFR, EGR1, EGR2, EIF2AK4, EIF2B4, EIF2B5, EIF2S1, EIF3F, EIF4E2, EIF4EBP1, EIF6, ELANE, ENGASE, ENO1, EOGT, EOMES, EPCAM, EPGN, EPHA2, EPHA4, EPHA5, EPHB6, EPM2A, EPPK1, EPRS1, ERBB3, ERC2, ERCC2, ERCC3, ERCC6, ERLIN2, ERO1A, ESR1, ESR2, EXOC6B, EXOSC5, EXT2, EYA3, EZH2, F2R, F2RL1, F9, FANCD2, FAT3, FBXL17, FBXL22, FBXL5, FBXL8, FBXO2, FBXO22, FBXO45, FBXO5, FCER2, FCGR1A, FCGR3A, FDX1, FECH, FEN1, FERMT1, FFAR2, FGF12, FGF14, FGF18, FGF2, FGF4, FGF7, FGF8, FGFR1, FGFR4, FGG, FGL2, FKBP4, FKBPL, FLCN, FLII, FLT1, FMNL2, FMOD, FMR1, FOLR1, FOS, FOXA1, FOXA2, FOXC1, FOXC2, FOXD1, FOXF2, FOXN3, FOXO1, FOXP1, FPR2, FPR3, FSD1, FSHR, FTL, FTMT, FUT4, FUZ, FXN, FZD5, G6PD, GAB1, GABARAP, GABRA1, GABRA5, GABRP, GAD1, GALNT8, GALP, GARIN5A, GAS2L1, GAS6, GATA2, GATAD2A, GBA1, GBP1, GBX2, GCAT, GCH1, GCN1, GDF7, GHITM, GHRL, GHSR, GIGYF2, GINS1, GJB2, GJC3, GLI1, GLI2, GLRA1, GLRX, GLUD1, GLYATL2, GMCL2, GMNC, GNA11, GNA14, GNAL, GNAO1, GNG10, GNPTAB, GOLGA8T, GOLPH3, GOSR2, GOT2, GP2, GPAA1, GPATCH11, GPC5, GPD1L, GPER1, GPIHBP1, GPLD1, GPR143, GPR37, GPRASP2, GPSM1, GPSM3, GREB1, GREM1, GREM2, GRHL2, GRIK5, GRIN1, GRIN2A, GRIN3A, GRIP1, GRM1, GRM4, GSC, GSDMB, GSK3A, GSK3B, GSTK1, GTPBP4, H1-0, H2AC14, H2AC18, H2AC7, H2AC8, H2BC10, H2BC15, H2BC3, H2BC6, H2BC7, H2BC8, H3C10, H3C11, H3C14, H3C15, H3C3, H3Y2, H4C1, H4C2, H4C3, HADHA, HAND1, HAUS2, HAUS6, HCLS1, HDAC2, HDAC3, HELB, HEMK1, HES1, HES5, HEXA, HEXB, HFE, HIF1A, HIPK2, HJV, HK3, HLA-A, HLA-DMB, HLA-DPB1, HLA-DRA, HMGCS2, HMGN1, HMSD, HNRNPA1, HNRNPA3, HNRNPH2, HOATZ, HOXA7, HOXB6, HPCA, HPRT1, HRAS, HRH4, HRURF, HS3ST1, HSD17B4, HSP90AA1, HSP90AB1, HSP90B1, HSPA1A, HSPD1, HTR2A, HTR3B, HTR3E, HYAL1, HYCC2, ICA1, ICAM3, ICAM4, IDE, IDH2, IDUA, IFI16, IFNA1, IFNA14, IFNA2, IFNA5, IFNA6, IFNA7, IFNG, IFNGR2, IFT122, IFT43, IFT57, IGF1, IGF2R, IGFBP1, IHH, IKBKB, IKBKG, IL10, IL10RA, IL12A, IL12B, IL13, IL15, IL15RA, IL18R1, IL1B, IL1RAPL1, IL2, IL21, IL22RA2, IL23A, IL23R, IL31RA, IL33R, IL34, IL37, IL4, IL6, IL7, IL9, ILK, IMPACT, INAVA, ING3, INHA, INHBB, INIP, INPP5D, INSIG1, INSIG2, INSR, IPO5, IPO9, IRAK1, IRAK3, IRF4, IRF7, IRS1, ISG15, ITCH, ITGA4, ITGAL, ITGAM, ITGB1BP1, ITGB1BP2, ITGB2, ITGB3, ITGB7, ITSN2, IVNS1ABP, JAG1, JAK2, JAK3, JUN, JUND, KATNIP, KCNC4, KCNE1, KCNH1, KCNJ11, KCNJ14, KCNJ5, KCNJ9, KCNK13, KCNK4, KCNQ1, KDM3A, KDM3B, KDM4D, KIF13A, KIF13B, KIF18A, KIF23, KIF26A, KIF2C, KIF4A, KIF5A, KIF6, KIR2DL2, KIR2DS5, KIRREL1, KLF14, KLF5, KLHL12, KLHL15, KLHL9, KLK12, KLRD1, KLRK1, KMT5A, KMT5B, KNG1, KNL1, KNTC1, KRT1, KRT12, KRT15, KRTAP6-2, KYNU, LAG3, LAMA5, LAMC1, LAMP3, LAMTOR3, LATS1, LATS2, LCLAT1, LDB1, LDLR, LDLRAP1, LEF1, LEMD2, LEP, LEPROT, LGALS3, LHFPL5, LHX9, LIF, LIG1, LIG4, LILRA5, LILRB4, LIN7C, LIPI, LLGL2, LMNB2, LOC102723407, LPAR1, LPCAT4, LRAT, LRP6, LRP8, LRRC14, LRRC15, LRRC19, LRRK2, LSM10, LTBP3, LTBR, LTF, LTK, LY9, LYAR, LYZL4, LZTS1, MACF1, MACROH2A1, MAD1L1, MAD2L1BP, MAF, MAFB, MAFF, MALT1, MAN2B1, MAOA, MAP1B, MAP2K7, MAP3K3, MAP3K5, MAP6, MAPK13, MAPK15, MAPK7, MAPK8, MAPT, MAS1, MASP1, MAST3, MATR3, MAVS, MBNL1, MBOAT1, MBTPS2, MCCC1, MCL1, MCM2, MCRS1, MDM2, ME1, MEAF6, MED1, MED27, MEF2A, MEF2C, MEIOC, MEIS1, MEN1, MESD, MET, MFAP3, MFGE8, MGST3, MICALL2, MICOS10, MID1, MIEF2, MINK1, MITD1, MKNK2, MKS1, MLH1, MMAB, MMP14, MMP3, MNS1, MPL, MPO, MPP1, MPP2, MRAP2, MRPL1, MRPL57, MRPS12, MRPS14, MRPS7, MSH3, MSH6, MT-CO2, MT-ND3, MT-ND4L, MT1M, MT3, MTBP, MTHFD1L, MTMR2, MTNR1B, MTOR, MTPN, MTSS2, MUC13, MUS81, MYCL, MYD88, MYH1, MYH6, MYLK, MYO1C, MYO1E, MYO3B, MYO5B, MYOC, MYOCD, MYPN, N4BP1, NAGLU, NAGS, NAIF1, NALCN, NARS2, NAT10, NCAPG, NCAPH, NCK2, NCKAP1L, NCOA3, NCOR1, NCOR2, NCR3LG1, NDEL1, NDFIP1, NDNF, NDUFA6, NDUFA7, NDUFB11, NDUFB5, NDUFB6, NDUFV2, NECTIN1, NECTIN2, NEFH, NEK6, NEU2, NF1, NFE2L2, NKX2-5, NLGN2, NLGN4X, NLRX1, NOD2, NODAL, NOLC1, NOP2, NOP53, NOP9, NOS1, NOS1AP, NOTCH4, NOX1, NPAP1, NPHP3, NPM1, NPPA, NPR1, NPTN, NR1D1, NR2E1, NR2F2, NR3C1, NR4A3, NRARP, NRCAM, NRN1, NRP1, NSD3, NSMF, NSUN2, NSUN4, NTF3, NTF4, NTRK1, NUAK1, NUDCD2, NUDT2, NUMA1, NUP188, NUP35, NUPR1, NVL, OAZ1, OCSTAMP, OGT, OLAH, OMA1, OPN1SW, OPRK1, OPRM1, OR10AG1, OR10T2, OR13A1, OR2D2, OR2T8, OR4B1, OR5M3, OR5T2, OR6B3, OR8B12, OR8J1, OR9Q1, ORM2, ORMDL3, OS9, OSBPL7, OSBPL8, OSR1, OTOP1, OXCT1, P2RX1, P2RX3, P2RX7, P2RY4, P3H4, P4HTM, PABPC1, PAFAH1B1, PAK1, PAK4, PALLD, PALMD, PARD6B, PARK7, PARP1, PASD1, PASK, PAX5, PAX6, PAX8, PAXIP1, PBLD, PCDHB8, PCP4, PCSK9, PDCD11, PDCD5, PDCL3, PDE6G, PDE7B, PDGFB, PDGFRB, PDIA3, PDPK1, PDSS1, PDZK1, PECAM1, PELP1, PEX14, PFDN1, PFKM, PFN1, PFN2, PGM5, PHACTR4, PHB2, PHF23, PHF8, PHKG2, PIAS2, PIDD1, PIERCE1, PIGB, PIGF, PIK3C2A, PIK3C3, PIK3CA, PIK3CB, PIK3CG, PIK3R3, PIK3R5, PIK3R6, PIM2, PIP4K2C, PIP5K1A, PIP5K1B, PIP5K1C, PIP5KL1, PITPNM2, PKD1, PKD1L2, PKD2, PKP2, PLA2G10, PLA2G4A, PLA2G7, PLCB1, PLCB2, PLCG1, PLCL2, PLD1, PLD2, PLIN5, PLP1, PLPP1, PLRG1, PLSCR4, PLXNA3, PLXND1, PM20D1, PMAIP1, PMEPA1, PML, PNP, PNPT1, PODXL, POLD1, POLD2, POLE3, POLR1B, POLR2E, POLR2I, POLR2L, POLR3GL, POLR3H, POM121C, POM121L12, PON1, POU4F2, PPA1, PPIB, PPM1E, PPM1F, PPP1CA, PPP1R12A, PPP1R15A, PPP1R16A, PPP1R1B, PPP1R9B, PPP2R3C, PPP2R5D, PPP3CA, PPP3CC, PPP3R2, PPP4C, PRDM7, PRKCA, PRKCD, PRKCZ, PRKD1, PRKN, PRLR, PRMT2, PRND, PRNP, PROX1, PRPF19, PRRT1, PRRX1, PSEN1, PSMA2, PSMA8, PSMB6, PSMB8, PSMC3IP, PSMD1, PSMD10, PSMD12, PSMD13, PSMD2, PSMD6, PSMD9, PSME4, PTEN, PTK2B, PTMA, PTPA, PTPN13, PTPN14, PTPN2, PTPN22, PTPN23, PTPN3, PTPRJ, PTPRT, PUM2, QTRT1, RAB11A, RAB15, RAB21, RAB26, RAB29, RAB2A, RAB33A, RAB38, RAB39A, RAB7A, RABGEF1, RABIF, RACGAP1, RAD1, RAD17, RAD51, RAET1E, RAP1A, RAP2A, RARA, RASD2, RASGEF1A, RAVER1, RB1, RBBP9, RBM12, RBM15, RBM38, RBM39, RBP4, RBX1, REG3A, RELA, RELN, RET, RFC1, RFWD3, RGCC, RGN, RGS10, RGS2, RGS5, RHNO1, RHOA, RHOT1, RIMS2, RIMS3, RIPK2, RIPOR2, RNASE12, RNF125, RNF139, RNF166, RNF19B, RNF6, RO60, ROBO1, ROCK2, ROS1, RPE65, RPL10, RPL22L1, RPL24, RPL37, RPL38, RPL39, RPLP1, RPP40, RPS11, RPS27A, RPS3A, RPS4X, RPS6KA3, RPS6KA4, RPS6KA5, RPS9, RRM1, RRM2, RSPH6A, RTN4R, RUFY4, RUNX2, RXFP1, RXFP3, RYK, RYR2, S100A8, S1PR1, S1PR2, SAE1, SAMHD1, SASH3, SATB2, SAXO6, SCART1, SCFD1, SCLT1, SCN1A, SCN7A, SCNN1B, SCP2, SCYGR3, SDAD1, SEC22A, SEC61A1, SEH1L, SELENOI, SELP, SEMA3E, SEMA6C, SENP2, SENP5, SEPTIN10, SEPTIN11, SERINC1, SERPINA11, SERPINA12, SERPINE2, SETD3, SETD5, SETDB1, SETMAR, SEZ6L2, SFPQ, SFRP1, SFRP2, SGK3, SH3BP1, SH3BP4, SH3GLB1, SHH, SHTN1, SIDT2, SIN3A, SIRT1, SIRT2, SIRT5, SIRT6, SIRT7, SIX1, SIX2, SIX3, SIX4, SKAP1, SLAIN1, SLC11A1, SLC12A9, SLC13A1, SLC16A2, SLC16A8, SLC17A7, SLC19A1, SLC1A1, SLC1A6, SLC22A13, SLC24A4, SLC25A29, SLC25A3, SLC25A48, SLC25A5, SLC26A11, SLC27A1, SLC2A10, SLC2A13, SLC2A6, SLC2A8, SLC35A3, SLC35H1, SLC39A1, SLC39A14, SLC39A5, SLC3A1, SLC41A2, SLC45A4, SLC4A7, SLC5A2, SLC5A8, SLC6A3, SLC6A4, SLC6A9, SLC7A11, SLC7A5, SLC8A1, SLC9A1, SLC9A4, SLC9B1, SLCO1C1, SMAD1, SMAD2, SMAD4, SMARCA2, SMG5, SMO, SMPD1, SMURF1, SMYD2, SNAP23, SNAP25, SNCA, SNCG, SNED1, SNORC, SNRPA, SNW1, SNX10, SNX14, SNX6, SOCS1, SOD1, SOS1, SOX10, SOX30, SOX8, SOX9, SP3, SPA17, SPAG9, SPAST, SPC24, SPDYE3, SPHK1, SPHK2, SPIN4, SPINK1, SPRED3, SQSTM1, SRC, SRCAP, SRD5A1, SRI, SRP54, SRSF1, SRSF10, SRSF6, SSB, ST3GAL1, ST8SIA6, STARD4, STAT1, STAT3, STAT5A, STC1, STIL, STK11, STK3, STK32A, STON1, STOX1, STRA6, STX10, STX2, STX4, STX7, STXBP1, STXBP3, SUB1, SUDS3, SUMO1, SUMO2, SWAP70, SYCP1, SYCP3, SYN1, SYNE2, SYNGR1, SYNGR2, SYNM, SYT11, TAC1, TACR1, TACR3, TAF4, TAF9B, TAP2, TAPT1, TARDBP, TASL, TBC1D20, TBC1D21, TBCD, TBL1XR1, TBP, TBX15, TBX19, TBX21, TBXAS1, TCF7, TCFL5, TCP1, TENT2, TERF1, TET2, TEX14, TEX15, TEX19, TFAM, TFPT, TFRC, TGFB1, TGFB3, THUMPD3, THY1, TIAM1, TICAM2, TIMM22, TIMP3, TIMP4, TIRAP, TLR2, TLR9, TMED2, TMEM100, TMEM106A, TMEM131L, TMEM33, TMEM98, TMIGD2, TMOD2, TNF, TNFAIP6, TNFRSF11A, TNFRSF13B, TNFRSF1B, TNFSF11, TNFSF14, TNFSF4, TNKS, TNNI3K, TNNT2, TNP2, TNPO3, TNRC6A, TNXB, TOMM40, TOMM70, TOX, TP63, TPCN2, TPK1, TPM1, TPMT, TPO, TPRA1, TRAF2, TRAF6, TRAFD1, TRAPPC12, TRAPPC4, TREM2, TRH, TRIAP1, TRIM21, TRIM27, TRIM6, TRIOBP, TRPM2, TRPM4, TRPM8, TSC2, TSEN34, TSG101, TSHB, TSN, TSPAN17, TTBK1, TTI1, TUBA4A, TUBB2A, TUBB8B, TUBG2, TUSC3, TUT4, TWF2, TXNRD1, TYK2, UBA52, UBE2J2, UBE2M, UBE2V1, UBR3, UCN, UFM1, UGT1A3, UGT1A9, UGT2A2, UPF2, UQCRB, USB1, USF1, USP14, USP19, USP36, USP38, USP43, USP45, USP49, USP8, USP9X, UTRN, UXS1, VAMP7, VASH1, VAV3, VCL, VCP, VDAC1, VDR, VEGFA, VIP, VMA22, VNN2, VPS11, VPS35, VPS36, VPS39, VRK3, WAS, WASF3, WASHC4, WBP1L, WDPCP, WDR11, WDR48, WDR54, WEE2, WFDC3, WFDC9, WIPF3, WNK1, WNT10A, WNT10B, WNT11, WNT2B, WNT4, WNT5A, WNT7B, WNT9B, WSB1, WT1, WWOX, WWTR1, XYLT1, YWHAE, YWHAQ, YWHAZ, YY1, ZAP70, ZBTB16, ZBTB6, ZBTB7A, ZBTB7B, ZC3H12A, ZC3H14, ZC3H8, ZC3HAV1, ZC4H2, ZCCHC13, ZDHHC15, ZFP36L2, ZFPM1, ZFY, ZIC1, ZMIZ1, ZMYND11, ZNF174, ZNF207, ZNF618, ZNF653, ZNF816, ZNF830, ZP4

Column: mmc5.xlsx-h_all_v2022_1_Hs_symbols-Unnamed_107
Genes (1686): AAAS, AADAC, AAMP, ABAT, ABCA1, ABCA6, ABCB10, ABCC3, ABCD2, ABCG4, ABCG5, ABHD4, ABHD6, ABI3, ABL1, ABLIM3, ABRA, ACAA2, ACADVL, ACE2, ACER3, ACKR3, ACKR4, ACOT12, ACOX3, ACOXL, ACR, ACSL6, ACTC1, ACTG1, ACTL6B, ACTL7A, ACTN4, ACTR10, ACTR5, ADA2, ADAM10, ADAM17, ADAM19, ADAMTS12, ADAMTS4, ADAMTS7, ADAT3, ADCK5, ADCY2, ADCY4, ADCY5, ADCY6, ADCY8, ADCYAP1, ADGRL3, ADH5, ADIPOQ, ADISSP, ADM, ADORA2B, ADRA2B, ADRA2C, AGER, AGO4, AIDA, AKIRIN1, AKR1B15, AKT1, AKT2, ALAD, ALDH1A3, ALDH3B1, ALK, ALKAL1, ALKBH5, ALOX12, ALOX15, ALOX5, AMBRA1, AMER1, ANAPC15, ANAPC16, ANAPC7, ANGPT4, ANK2, ANKLE2, ANKRD17, ANKRD39, ANKRD54, ANO1, ANO6, ANXA1, ANXA2, AP1AR, AP1G1, AP1S1, AP2A1, AP3D1, AP4M1, APEX1, APH1A, APOB, APOBEC3C, APOBEC3D, APOE, APOH, APP, APPL2, AQP9, AR, AREG, ARFGAP2, ARFIP2, ARG1, ARG2, ARHGAP27, ARHGEF4, ARHGEF5, ARID2, ARID4A, ARL6IP1, ARRB1, ARRB2, ART5, ARX, ASAH1, ASB6, ASCL2, ASH1L, ASIC5, ASL, ASNSD1, ASPNAT, ASTL, ASTN2, ATF2, ATF4, ATG5, ATOH7, ATP12A, ATP1A2, ATP1B3, ATP2C1, ATP4A, ATP5F1E, ATP5MG, ATP6AP1, ATP6V0A1, ATP6V0A2, ATP6V0C, ATP6V0D2, ATP6V1B2, ATP7A, ATP8B2, ATRNL1, AURKA, AURKB, AVIL, AVP, B3GNT3, B4GALT4, B4GALT5, B4GAT1, BAD, BARD1, BARHL1, BAX, BBIP1, BBS9, BCL2, BCO1, BCOR, BCR, BDKRB2, BIRC7, BLK, BLM, BMAL2, BMP15, BMP2, BMP5, BMP7, BMPR1A, BMPR2, BNIP3, BNIP3L, BOD1L1, BPNT2, BRAF, BRAT1, BRCC3, BRIP1, BRPF3, BTG2, C1QBP, C1QC, C3, C3AR1, C3orf70, C8A, CA2, CAB39, CACNA1C, CACNA1D, CACNA1F, CACNG5, CALM1, CALR, CAMK1D, CAMK2D, CAMK2G, CAPN6, CAPRIN1, CARD10, CARD16, CARMIL1, CASP8AP2, CAST, CAT, CAV1, CAV3, CBFA2T3, CBL, CC2D2A, CCDC116, CCDC40, CCDC51, CCL5, CCL7, CCN1, CCN3, CCNA2, CCNB2, CCNE2, CCNF, CCNK, CCNT2, CCR1, CCR2, CCT3, CCT8L2, CCZ1B, CD180, CD1C, CD200, CD2AP, CD300LF, CD320, CD44, CD55, CD69, CD70, CD81, CD84, CD86, CD99, CDC16, CDC6, CDH23, CDK12, CDK13, CDK2, CDK5, CDK5R2, CDK5RAP3, CDK9, CDKN1B, CDKN2A, CELF4, CEP250, CEP97, CFAP126, CFAP54, CFAP95, CFC1B, CFI, CFL1, CGNL1, CHAF1B, CHD1L, CHD3, CHD4, CHMP1A, CHMP1B, CHMP2A, CHMP2B, CHMP3, CHMP4B, CHMP5, CHMP6, CHPF, CHRDL1, CHRM4, CHRNA2, CHRNA3, CHRNB3, CHRNB4, CKAP4, CKB, CLASP1, CLASP2, CLCA2, CLCF1, CLCNKA, CLDN11, CLDN4, CLDN7, CLEC4A, CLEC5A, CLEC7A, CLIC4, CLN3, CLPS, CLSTN3, CLU, CMTM6, CNEP1R1, CNIH1, CNOT2, CNOT6, CNOT6L, CNOT9, CNR2, CNTN2, CNTN4, CNTNAP1, COBL, COG3, COL15A1, COL16A1, COL1A1, COL2A1, COL3A1, COL4A2, COL4A6, COL8A2, COLEC12, COLGALT2, COX15, COX7A1, COX7B, CPA2, CPA4, CPE, CPLX3, CPM, CPNE1, CPS1, CPSF1, CRADD, CRB2, CREM, CRIM1, CRKL, CROCC, CRP, CRTC1, CRYAB, CSF1R, CSF2RB, CSH2, CSHL1, CSMD1, CSNK1D, CSNK2B, CST5, CTDP1, CTDSPL2, CTRB1, CTSZ, CUL4A, CUL7, CX3CL1, CXCL10, CXCL5, CXCL9, CYBA, CYC1, CYFIP1, CYGB, CYP11A1, CYP1A1, CYP2A6, CYP2W1, CYP39A1, CYP3A5, CYP4F12, CYP4F2, CYRIB, DAAM1, DAAM2, DAB1, DAB2, DAB2IP, DAPK1, DARS1, DBH, DCAF4L2, DCSTAMP, DCTN1, DCTN5, DDB1, DEDD, DEF6, DEPDC5, DGKE, DGKH, DHFR, DHH, DHX36, DIAPH1, DIS3L2, DISC1, DKC1, DKK2, DLG3, DLG4, DMC1, DMD, DMPK, DNAH11, DNAH3, DNAH9, DNAJA3, DNAJC15, DND1, DNM2, DNM3, DNMT3L, DOCK2, DOK2, DPF3, DPY19L4, DPYSL3, DRD1, DRD2, DRD3, DSC1, DSC2, DSG1, DSG2, DSP, DSTYK, DTNBP1, DTX1, DTX4, DUOXA1, DUSP10, DUSP18, DVL1, DVL2, DYNC1I1, DYNC2I1, DYRK1A, E2F1, E2F5, EDN1, EDN2, EEF1A1, EEFSEC, EFCAB9, EFNA1, EFNA5, EFNB2, EGF, EGFR, EGR1, EIF2AK4, EIF2B3, EIF3E, EIF3F, EIF3G, EIF4G1, ELANE, ELK1, ELN, ELP2, EML4, ENDOG, ENG, ENO1, ENPP7, ENY2, EP300, EP400, EPHA2, EPHA5, EPHA7, EPX, EQTN, ERBB2, ERBB3, ERBB4, ERCC3, ERCC6, ERCC8, ERGIC3, ERN1, ERO1A, ESPL1, ETS1, EXOC1, EXOC7, EYA4, EZH1, EZR, F11R, F12, F2, F2RL1, FAAH, FADD, FAM53B, FAXDC2, FBXO10, FBXO4, FBXO48, FBXW11, FBXW8, FCER1G, FCGR1A, FCN1, FDXR, FEN1, FERMT2, FEZ1, FFAR3, FGA, FGF13, FGF17, FGF2, FGF3, FGF4, FGF6, FGF7, FGF8, FGFR2, FGFR3, FGFR4, FIS1, FLCN, FLNA, FOLR1, FOLR2, FOXA1, FOXA2, FOXA3, FOXC1, FOXD1, FOXE3, FOXJ1, FOXK2, FOXO3, FOXP1, FOXP3, FOXP4, FPR1, FRAS1, FSHB, FSIP2, FSTL1, FUT3, FUT5, FUT7, FYTTD1, FZD5, FZD6, G0S2, GABRA2, GABRA6, GABRE, GABRR1, GAL3ST1, GAL3ST2, GALNTL5, GALNTL6, GAMT, GAPDH, GAPVD1, GARIN1B, GAS6, GATA2, GATA3, GATA5, GBA1, GBA2, GBGT1, GCDH, GCG, GDF5, GEMIN5, GINS1, GIP, GIT1, GJB2, GJC2, GKAP1, GLDN, GLI2, GLI3, GLP1R, GLRX, GLRX2, GLUD2, GLUL, GMFG, GNA12, GNAI2, GNAI3, GNAO1, GNAQ, GOLGA2, GOLGA8K, GOLPH3, GORASP2, GPC3, GPER1, GPR119, GPR12, GPR151, GPR183, GPR27, GPX1, GRAMD1C, GREM1, GRIN1, GRIN2A, GRIN2B, GRK5, GRK7, GRM2, GRP, GRPEL1, GSK3A, GSK3B, GSN, GSPT1, GSTM3, GSTO1, GSTT1, GTF2H4, GTPBP1, GTPBP4, GTSE1, GZMB, H1-2, H2AC18, H2AC19, H2AC7, H2AX, H2BC11, H2BC12, H2BC12L, H2BC26, H2BC3, H2BC7, H2BC9, H3C10, H3C12, H3C15, H3C2, H3C7, H4C1, H4C12, H4C15, H4C2, H4C4, H4C5, H4C6, H4C8, HADHB, HAND2, HAP1, HAPLN3, HAS2, HASPIN, HAUS2, HAUS4, HAVCR2, HBEGF, HCAR1, HCAR2, HCFC2, HCK, HCRTR1, HDAC1, HDAC4, HDAC7, HEBP2, HERC1, HERC2, HEXIM1, HEY2, HGF, HGSNAT, HHEX, HIF1A, HIKESHI, HIPK2, HIPK4, HLA-A, HLA-B, HLA-DQA1, HLA-DRA, HLA-DRB1, HLTF, HMBOX1, HMGCS2, HNRNPA2B1, HNRNPH1, HOXA9, HPSE, HRAS, HS3ST2, HSD17B10, HSP90AB1, HSPA1A, HSPA1B, HSPA1L, HSPA5, HSPG2, HTR1B, HVCN1, IBTK, ICAM1, ICAM4, ICE1, ID2, IDI1, IFI16, IFNA13, IFNA16, IFNA2, IFNA8, IFNB1, IFNGR2, IFT122, IFT172, IGFBP2, IKBKG, IL12B, IL12RB1, IL13, IL13RA2, IL15, IL17A, IL17F, IL1A, IL1B, IL1RAP, IL1RAPL2, IL1RN, IL2, IL21, IL23A, IL24, IL2RA, IL5, IL7, IL9, INA, INCA1, ING1, INHBA, INHBB, INIP, INPP5J, INPP5K, INPPL1, INS, INTS13, INTS5, IQGAP1, IRAK2, IRF2BP1, IRS1, IRS2, ISLR2, IST1, ITGA1, ITGAM, ITGB1, ITGB3BP, ITGB8, IZUMO1, JAML, JPH3, KANSL2, KARS1, KAT2A, KAT7, KCNAB1, KCNB1, KCND1, KCNH2, KCNJ10, KCNJ15, KCNJ6, KCNK12, KCNK18, KCNK4, KCTD13, KDM4A, KDM6B, KEAP1, KHDRBS2, KHNYN, KIF13B, KIF15, KIF21B, KIF23, KIF27, KIF5B, KIR2DL3, KIR2DL4, KIR3DL1, KISS1, KIT, KLF4, KLHL1, KLHL24, KLK13, KLK3, KLK8, KMO, KMT5A, KMT5C, KRABD2, KREMEN2, KRIT1, KRT16, KRT2, KRT77, KRTAP10-4, KRTAP6-3, KSR1, LAMC2, LAMP3, LAMTOR1, LAMTOR2, LANCL2, LAPTM5, LCAT, LCK, LCMT1, LDHAL6B, LDLR, LDLRAP1, LEF1, LEP, LETM1, LGALS9, LGMN, LHX6, LIF, LILRB1, LILRB3, LILRB4, LIMA1, LLGL1, LMAN1, LMAN2, LMOD2, LMOD3, LOX, LOXL3, LPAR1, LPCAT4, LPO, LRAT, LRP5, LRP6, LRRC14, LRRC8C, LRRC8D, LRRK2, LSM14A, LSS, LTA4H, LTF, LUM, LUZP4, LXN, LY96, LYN, LYPLA2, MAD2L2, MAG, MALT1, MANBA, MAP1LC3C, MAP2, MAP2K1, MAP2K3, MAP2K7, MAP3K20, MAP3K7, MAPK1, MAPK11, MAPK15, MAPK3, MAPK9, MARCHF8, MARK2, MARS1, MAST4, MBTD1, MCM3, MCRIP1, MDM2, MEA1, MED1, MED12, MED14, MED15, MED7, MEF2A, MEF2C, MEGF8, MELTF, MEOX2, MEPCE, METRN, METTL2B, METTL3, METTL8, MFAP4, MFHAS1, MFSD2B, MGARP, MIF, MLH1, MLH3, MLST8, MMP1, MMP12, MMP2, MMP24, MMP7, MOCOS, MOCS1, MOGAT3, MPLKIP, MPPE1, MPV17, MRGPRX2, MRPL24, MRPL44, MRPL52, MRPS31, MSH4, MSR1, MSRB1, MSTN, MT-ATP6, MT-CO3, MT-ND1, MT-ND3, MT-ND4, MT-ND5, MT1X, MTBP, MTMR14, MTREX, MUC15, MUC21, MUSK, MUSTN1, MVK, MXD1, MYADM, MYH2, MYH8, MYLK, MYO1D, MYO1E, MYO3A, MYO6, MYO9B, MYOD1, MYOF, MYOZ1, NABP2, NBL1, NCAPD2, NCKAP1L, NCS1, NCSTN, NDFIP1, NDN, NDOR1, NDST4, NDUFA11, NDUFA13, NDUFA8, NDUFB6, NDUFB7, NDUFV3, NECTIN1, NEDD4L, NEFH, NEFL, NEK2, NES, NETO1, NEUROD1, NEUROG3, NF1, NFE2L2, NFKB1, NGF, NHERF1, NIBAN2, NINL, NIPA1, NKX2-5, NLRC5, NLRP3, NLRP6, NOD2, NOS1, NOS1AP, NPC1, NPFF, NPFFR2, NPLOC4, NPR2, NR0B1, NR1D1, NR4A2, NRG1, NRIP1, NRP1, NSD1, NSD2, NSFL1C, NSMCE3, NTMT1, NTRK3, NUDT16, NUDT4, NUDT7, NUP214, NUP58, NUP62, OAZ2, OBI1, OGG1, OLFM4, OLIG1, OPHN1, OR1Q1, OR2T3, OR4S2, OR52M1, OR52W1, OR5H6, OR5M8, OR6A2, OR6P1, OR8G5, OR8H1, OR8U3, OR9Q2, ORC1, ORMDL1, OSBPL8, OSM, OTC, OTOF, OTUD4, OTUD6A, OTX2, OVGP1, OXSM, OXT, P2RX1, P2RX3, P2RX4, P2RX7, P2RY1, PACS1, PAIP2B, PAK2, PAK6, PALS1, PARP1, PARP2, PAWR, PAX6, PC, PCCA, PCDH8, PCDHB7, PCK1, PCSK9, PCYT1A, PDCD4, PDE4A, PDE4D, PDE6A, PDGFA, PDGFC, PDHA2, PDIA3, PDK4, PDLIM7, PDX1, PEBP1, PEF1, PER3, PFDN2, PFDN5, PFN2, PGAM5, PGBD5, PHB1, PHB2, PHF13, PHF2, PHF21A, PHF24, PHLDB2, PIDD1, PIERCE2, PIGH, PIGZ, PIH1D1, PIK3C2A, PIK3CA, PIK3CB, PIK3CD, PIK3CG, PIK3R1, PIK3R3, PIK3R4, PIM1, PINK1, PINX1, PISD, PITPNM3, PKHD1, PKIG, PKLR, PLA2G12B, PLA2G2D, PLA2G2E, PLA2G4A, PLAAT3, PLAC8, PLCB1, PLCB3, PLD1, PLEC, PLEKHA1, PLEKHO1, PLG, PLIN5, PLK1, PLN, PLPP2, PLPP7, PLXNB1, PMM1, PNLIPRP2, PNP, POFUT2, POLD1, POLD2, POLR2H, POM121, POU2AF1, POU2F1, POU4F1, PPARA, PPARD, PPIC, PPIL3, PPM1F, PPM1H, PPP1CA, PPP1CC, PPP2CB, PPP2R5D, PPP3R1, PPP3R2, PPP4R3B, PPT1, PRDM5, PRDX1, PRDX3, PRDX6, PRKAA1, PRKACG, PRKAG1, PRKCB, PRKCD, PRKD2, PRKN, PRMT1, PRNP, PROC, PROS1, PROX1, PRPF18, PRPF40A, PRR5, PRRT2, PRSS2, PSEN1, PSEN2, PSMA8, PSMB3, PSMC1, PSMC5, PSMD1, PSMD10, PSMD13, PSMD14, PSMD6, PSME3, PSTK, PTCH2, PTEN, PTGER4, PTGS2, PTH, PTH1R, PTK2B, PTP4A3, PTPN18, PTPN6, PTPRC, PTPRR, PTX3, PUM1, PWP1, PWWP2A, PXMP2, PXN, RAB10, RAB11FIP5, RAB12, RAB18, RAB1A, RAB1B, RAB35, RAB39A, RAB3A, RAB3GAP1, RAB9A, RAC1, RAD21, RAD23A, RAD51, RAD51AP1, RAI14, RALA, RANGRF, RARA, RARG, RB1, RBBP5, RBBP8, RBM24, RBPMS2, RCC1, RCL1, RD3, RDH14, RELA, RELN, RET, RETREG3, RFC4, RFPL3, RGS12, RGS16, RGS22, RGS4, RHBDD1, RHBG, RHEX, RHO, RHOQ, RHPN1, RIMOC1, RIMS3, RIPOR2, RNF14, RNF168, RNF183, RNF185, RNF187, RNPS1, ROBO1, ROCK1, ROCK2, RPA1, RPGRIP1, RPGRIP1L, RPL11, RPL14, RPL22L1, RPL23, RPL23A, RPL30, RPL37A, RPL9, RPP21, RPS2, RPS29, RPS4X, RPS6, RPS8, RPSA, RPTOR, RRM2, RRP7A, RRP8, RTN4RL1, RTP1, RUNX1, RUVBL2, RXFP2, RYR3, S100A9, SAG, SAP30L, SASH3, SATB2, SCAP, SCARB1, SCD, SCIN, SCN1B, SCN8A, SCNN1B, SCYGR4, SDC2, SDHA, SEC24A, SEC24C, SELENOO, SELL, SELP, SEM1, SEMA3E, SEMA3G, SEMA4C, SEMA4G, SENP2, SEPTIN2, SERBP1, SERINC3, SERPINA10, SERPINA12, SERPINB2, SERPINB3, SERPINB4, SERPINF1, SESN1, SF3A1, SFRP2, SGCD, SGSM3, SH2B1, SH3BP1, SH3BP4, SH3PXD2A, SH3RF2, SHANK1, SHANK2, SHE, SHLD2, SIRPA, SIRT1, SIRT4, SIRT6, SIRT7, SIX1, SIX2, SIX3, SKI, SKIC3, SLAMF1, SLC11A2, SLC12A6, SLC13A5, SLC15A4, SLC17A1, SLC17A6, SLC1A1, SLC1A7, SLC25A16, SLC25A25, SLC25A26, SLC25A41, SLC26A1, SLC27A1, SLC27A4, SLC2A5, SLC2A8, SLC30A7, SLC35F6, SLC36A4, SLC38A1, SLC3A2, SLC45A2, SLC4A1, SLC4A3, SLC4A5, SLC4A8, SLC51A, SLC5A3, SLC6A11, SLC6A14, SLC6A6, SLC7A11, SLC8A1, SLC8A3, SLC9A1, SLC9A2, SLC9B2, SLIT1, SLIT3, SLPI, SLURP1, SMAD2, SMAD3, SMAD5, SMAD7, SMC1A, SMC5, SMCR8, SMO, SMPD1, SMPX, SMURF1, SNAI2, SNAP23, SNCA, SNRNP27, SNRPA, SNTG1, SNX15, SNX17, SNX32, SNX5, SNX9, SOCS1, SOCS4, SON, SOS2, SOX11, SOX2, SOX4, SOX6, SOX8, SP140, SPAST, SPATA13, SPC25, SPDYE1, SPDYE2, SPEN, SPHK2, SPIN1, SPO11, SPOCK1, SPRED1, SPSB2, SRCAP, SRD5A1, SRD5A3, SREBF1, SRP68, SRPK1, SRPK3, ST3GAL2, STAT1, STAT3, STC1, STIL, STIM1, STK26, STK3, STMN3, STOML2, STOX1, STX1B, STX4, STXBP3, SUDS3, SULT1B1, SUPT20H, SUPT3H, SURF1, SV2A, SYDE2, SYN2, SYNGR1, SYNJ2BP, SYNPO, SYT1, SYT10, SYT11, SYT2, SYVN1, TACR1, TACSTD2, TAF1L, TAF2, TAPBP, TARBP1, TARBP2, TARDBP, TBC1D16, TBC1D7, TBL1X, TBX18, TBX21, TCP11, TENT4A, TERF1, TFB2M, TFDP1, TFRC, TGFA, TGFB1, TGFBR1, TGFBR2, TGFBR3, TH, THAP11, THRA, TICAM1, TIMM50, TIRAP, TKFC, TLR2, TMED10, TMEM11, TMEM87A, TMF1, TMIGD2, TNF, TNFAIP3, TNFAIP8, TNFRSF11A, TNFRSF9, TNFSF18, TNIK, TNKS, TNN, TOM1L2, TOMM70, TOX2, TP53, TPBG, TPPP2, TPR, TRA2B, TRAF2, TRAF6, TRAM2, TRAPPC11, TRAPPC5, TRDMT1, TREM2, TREX1, TRIM54, TRIM63, TRIM65, TRMT13, TRPC1, TRPM2, TSC1, TSNAX, TSPO, TSSK4, TTLL5, TTN, TUBA1B, TUBA3C, TUBA3D, TUBB, TUBB2B, TUBB4B, TUBB8B, TUBG1, TUBG2, TUBGCP4, TWSG1, TXN, TXNIP, TYK2, TYMS, UBB, UBC, UBE2V1, UBE2V2, UBE3D, UBQLN4, UBXN2A, UGGT2, UGT1A1, UGT2B15, UHRF2, ULK1, UNC13C, UNC45B, UNC5B, UNC5D, UPF1, UQCRC1, URI1, USP17L2, USP28, USP30, USP36, USP5, USP51, USP7, UVRAG, VAMP2, VAMP5, VAMP7, VARS2, VASH2, VCAM1, VCL, VCP, VEGFA, VGLL2, VHL, VLDLR, VMA22, VNN1, VPS13B, VPS28, VPS4A, VPS8, VPS9D1, VSIR, VSNL1, WASL, WBP2, WDR48, WDR59, WDTC1, WFDC12, WFIKKN1, WFIKKN2, WNT10B, WNT11, WNT2, WNT3A, WNT4, WNT5B, WRAP73, WRN, WT1, XG, XRCC6, XRN2, XYLT2, YBX1, YJU2, YWHAB, YWHAZ, ZBTB16, ZEB1, ZFAND2B, ZFP36, ZFP90, ZGPAT, ZIC3, ZNF266, ZNF268, ZNF296, ZNF365, ZNF543, ZNF692, ZNF830, ZP3, ZPLD1, ZWILCH, ZWINT, ZYX
